Paper: PMC9939165
Source: Rummagene, which extracts columns of genes from supplementary tables. Genes are given as human symbols even where the study used another organism, and not in the table's order.

Column: CAM4-12-3299-s001.xls-Differentially_expressed_gene-Ensembl_Gene_ID
Caption: change ≥1.2 or ≤0.83, including 351 upregulated and 449 downregulated genes (Figure 3A,B; Table **S1**)  Table S1  Click here for additional data file
Genes (789): ABCA12 ABCD1 ABHD4 ABTB2 ACAT2 ACBD5 ADAM19 ADAMTS1 ADCY6 ADGRE5 ADGRF4 ADGRG6 ADIRF ADO AEN AGO2 AJUBA AKAP11 AKIRIN2 AKT3 ALDH18A1 AMIGO2 AMPD2 AMPD3 ANKRD46 ANKRD52 ANXA1 ANXA11 AOC3 APOBEC3B ARAP2 AREG ARHGAP1 ARHGAP11A ARHGAP30 ARHGAP8 ARHGEF2 ARID3B ARL13B ARL2 ARSI ASAP2 ATF3 ATG2A ATMIN ATOX1 ATP2B1 ATP5F1D ATP5MF ATP6V1F ATP8B2 ATPSCKMT B3GNT3 B3GNT5 BAG3 BAK1 BBLN BCL2L1 BCL3 BCOR BDNF BEND3 BHLHE40 BIRC5 BLCAP BLOC1S5 BLVRA BLZF1 BMPR1A BOLA2B BRCA2 BTG1 BTG2 BUB1B C19orf33 C19orf53 C1orf116 C1orf21 C5orf24 CA2 CA9 CABLES2 CACHD1 CALM3 CARNMT1 CASP4 CBR4 CBX6 CCDC85B CCL3 CCL3L3 CCN1 CCN2 CCN3 CCNF CD274 CDC42EP1 CDC42EP2 CDC50A CDCA2 CDCA7 CDH5 CDK6 CDKL5 CDKN1A CDS2 CEACAM5 CEACAM6 CEMIP2 CENPA CENPE CENPF CEP170 CEP97 CERK CES2 CETN3 CFAP20 CFL2 CHAC1 CHAMP1 CHD2 CHLSN CHMP7 CHST14 CHST15 CITED4 CKAP2 CKAP2L CKAP4 CLCA2 CLDN1 CLDN4 CLK3 CLMP CLN8 CMPK2 CNKSR1 COL4A4 COL5A2 COPS3 COPS8 COX11 COX5B COX6B1 COXFA4 CPNE3 CREB3L2 CRIP2 CSGALNACT1 CSK CSNK1G1 CSTB CTDSPL CTDSPL2 CUEDC1 CUL4B CUTA CXCL1 CXCL10 CXCL11 CXCL8 CXorf49 CXorf49B CYP1A1 CYP27B1 CYTH1 DAPP1 DBF4 DCK DCP2 DDA1 DDAH1 DDIT4 DEDD2 DENND2C DEPDC1 DHX33 DHX58 DLGAP5 DMD DSC2 DSG3 DTL DTNA DTX2 DUSP3 DUSP6 DUT DZIP1L E2F7 ECM1 EDN1 EHBP1 EHD1 EHD4 ELAVL2 ELF3 ELF4 ELOA EMP3 ENDOD1 ENO2 ENTPD1 ENTPD6 EPHA2 EPHB3 EPSTI1 ERBB3 EREG ERLIN1 ERO1A ERP29 ESCO1 ETV4 EVC EXOSC3 FAABTP FAM111B FAM43A FBLIM1 FBXO45 FBXO5 FFAR2 FGD6 FGF5 FGFR2 FHIP1A FMNL1 FNDC3A FOS FOSL1 FOXD1 FOXF1 FOXN3 FRMD4B FRMD8 FUT3 GANAB GATA2 GBA1 GBP4 GCNT1 GDF15 GEMIN5 GFPT2 GIPC1 GJB3 GJB5 GK5 GLIS2 GNAQ GNB4 GNE GNPTAB GOLIM4 GOPC GPR75 GPR87 GPRC5C GPS2 GPT2 GRB7 GRHL3 GSKIP GTF2A1 GTF2F2 GTF2H3 GTF2IRD2B GTPBP4 GXYLT1 GYPE HAP1 HAUS6 HBA1 HBA2 HBEGF HCAR2 HCAR3 HEG1 HERC5 HIC1 HINT3 HIVEP2 HMOX1 HOMER1 HOXC10 HR HS2ST1 IER2 IER3IP1 IFFO2 IFI27 IFI44 IFITM3 IGFBP3 IGFBP5 IGFBP6 IGFBPL1 IKZF2 IL13RA2 IL1RN IL20RA IL23A IL24 IL33R IL36G IL36RN IL6R INAVA INSIG1 IPO11 IQCJ-SCHIP1 IRF2BPL IRGQ ISCU ISG20 ITPKC JAG1 JUNB KCNJ14 KCNJ15 KCNS3 KCTD9 KDM6B KHDC4 KHNYN KIAA0232 KIF15 KIF20A KIF20B KIF3B KITLG KLF3 KLHDC7B KLHL15 KMT5C KNL1 KPNA3 KPNA7 KRT81 LDLR LIF LIPH LMBR1L LMNB1 LONRF1 LRRC58 LRRC8A LSM1 LTB4R LYPD3 MACIR MAD2L1 MAFF MAFG MAFK MAGED2 MAGT1 MAP2K3 MAP3K21 MARCKSL1 MARVELD2 MAST4 MAT2B MAU2 MAX MBLAC2 MBNL1 MBNL2 MBOAT1 MCRS1 MCUR1 ME1 METTL15 METTL2A MFNG MFSD2B MFSD8 MIDN MINK1 MINPP1 MKNK2 MLEC MLLT6 MLX MMP13 MNAT1 MPHOSPH8 MPZL2 MRPL19 MRPL23 MRRF MSX1 MTCL1 MTLN MTMR9 MTR MXD1 MYB MYLK MZT1 NAF1 NAGK NAV3 NBEAL1 NBN NCAPD2 NCEH1 NCS1 NDC1 NDUFA11 NDUFA3 NDUFS2 NECAP1 NECTIN2 NECTIN4 NEDD8 NEIL3 NEK2 NEXN NFATC2 NFATC3 NFIB NFXL1 NMD3 NME4 NOCT NOP10 NPM3 NPR3 NR1D1 NR1H2 NR2F2 NR2F6 NR3C1 NRAS NRBP1 NRG1 NRIP1 NT5DC3 NTN1 NUAK2 NUDT15 OBI1 OST4 OTUD1 P4HA2 PAFAH1B2 PALS2 PAPPA PARD6B PARP1 PCNA PDCD1LG2 PDCD7 PDE4B PDIA5 PEDS1 PEDS1-UBE2V1 PEG10 PERM1 PERP PEX14 PEX3 PGAP6 PGCKA1 PHC2 PHLDA3 PHPT1 PI3 PI4K2B PICK1 PIM1 PLAC8 PLAU PLAUR PLCG2 PLEKHA7 PLEKHB2 PLEKHG3 PLEKHG5 PLEKHN1 PLIN3 PLRG1 PLXNA2 PM20D2 PMEPA1 PNPT1 PODXL POLR1G POLR2D POLR2E POLR2L PPAN-P2RY11 PPARD PPARG PPIF PPIP5K2 PPP1R12A PPP1R12B PPP1R15A PPP1R18 PPP1R8 PPP2R3A PPP2R3C PPP2R5B PPT2 PRDM1 PRELID2 PRIM1 PRMT2IP PROSER1 PRSS22 PRSS8 PTAFR PTGR3 PTGS2 PTHLH PTMA PTP4A1 PWWP2A RAB11FIP1 RAB2A RAB3GAP1 RAB5B RAB8B RAD21 RAD50 RAET1G RAI14 RALBP1 RAP2A RAP2B RAP2C RAPGEF2 RASA2 RASSF10 RASSF8 RBBP5 RBPJ RELA RELN RERE RFFL RGS19 RGS2 RGS4 RHOD RHOQ RHPN2 RIF1 RIGI RIMKLB RIPK4 RNASE4 RNASE7 RNASEH2C RND1 RNF138 RNF19B ROCK1 ROCK2 RPGRIP1L RPL28 RPL36 RPL41 RPRD1B RPS15 RPS17 RPS27 RRAS2 RRP15 RSAD2 RTKN2 S100A10 S100A11 S100A8 S100A9 SACK1G SACK1H SALL4 SASS6 SBSN SCAMP1 SCAND1 SCGB1A1 SCML1 SCML2 SECISBP2 SEL1L SELENON SELPLG SEMA4B SEMA7A SENP2 SERINC5 SERP1 SERPINB5 SERPINE2 SERTAD4 SESN2 SFN SFXN1 SGO2 SH2D5 SH3BGRL2 SH3BGRL3 SH3D19 SHTN1 SIX1 SLBP SLC16A9 SLC1A5 SLC25A33 SLC25A44 SLC26A9 SLC2A13 SLC45A4 SLC46A1 SLC48A1 SLC5A3 SLC6A2 SLC7A11 SLC7A2 SLC9A2 SLFN11 SLFN5 SLIRP SMARCE1 SNAI1 SNAPC1 SOCS1 SP4 SP6 SPAST SPOCD1 SPOCK1 SPRR2A SPRR2D SPSB1 SQLE SRA1 SRD5A1 SRGAP2B SRGAP2C SSUH2 SSX2IP STAMBP STC1 STK17A STRADB STX1A STX3 SUCLA2 SUDS3 SULT2B1 SUMF2 SYT14 TACSTD2 TBC1D22A TBC1D30 TBC1D3L TBC1D4 TBC1D5 TBC1D9 TENT4A TENT4B TENT5A TEX2 TFAP4 TGFB2 TGFBR1 TGFBR3 THBS1 TICAM1 TIMM23B TIMP1 TIMP2 TIPRL TJAP1 TJP2 TLCD4 TLR4 TM4SF1 TM4SF19 TMCC3 TMED8 TMEM131L TMEM231 TMEM265 TMEM38B TMEM40 TMEM52B TMEM65 TMSB10 TMUB1 TMX3 TNFRSF10B TNFRSF12A TNIP2 TOP2A TP53INP2 TP63 TPM4 TRAF1 TRAF3IP2 TRAPPC14 TREX1 TRIM22 TRIM59 TRPV1 TRPV3 TSPAN7 TSPYL1 TTC33 TTLL12 TTPAL TVP23B TXLNG TXNDC11 UBASH3B UBE2D1 UBE2T UCK2 UGCG UGGT1 UNG UPP1 UQCR10 UQCR11 URB2 USP37 USP43 UTP23 VAMP7 VGLL4 VKORC1L1 VPS37B VPS72 WARS1 WBP11 WDHD1 WDR35 WDR83OS WNK4 XAF1 XPC XPR1 YEATS4 YOD1 YPEL3 ZBTB34 ZBTB41 ZBTB43 ZBTB7B ZC3H12C ZCCHC3 ZDHHC11 ZDHHC16 ZDHHC18 ZFAND1 ZFP36 ZFP90 ZFYVE1 ZNF227 ZNF263 ZNF318 ZNF33B ZNF343 ZNF354A ZNF367 ZNF37A ZNF385A ZNF395 ZNF45 ZNF510 ZNF525 ZNF559 ZNF580 ZNF710 ZNF714 ZNF721 ZNF750 ZNF84 ZNFX1 ZNRF3 ZSWIM4 ZZZ3

Column: CAM4-12-3299-s001.xls-Differentially_expressed_gene-Gene_Symbol
Caption: change ≥1.2 or ≤0.83, including 351 upregulated and 449 downregulated genes (Figure 3A,B; Table **S1**)  Table S1  Click here for additional data file
Genes (795): ABCA12 ABCD1 ABHD4 ABTB2 ACAT2 ACBD5 ADAM19 ADAMTS1 ADCY6 ADGRE5 ADGRF4 ADGRG6 ADIRF ADO AEN AGO2 AJUBA AKAP11 AKIRIN2 AKT3 ALDH18A1 AMIGO2 AMPD2 AMPD3 ANKRD46 ANKRD52 ANXA1 ANXA11 AOC3 APOBEC3B ARAP2 AREG ARHGAP1 ARHGAP11A ARHGAP30 ARHGAP8 ARHGEF2 ARID3B ARL13B ARL2 ARSI ASAP2 ATF3 ATG2A ATMIN ATOX1 ATP2B1 ATP5F1D ATP5MF ATP6V1F ATP8B2 ATPSCKMT B3GNT3 B3GNT5 BAG3 BAK1 BBLN BCL2L1 BCL3 BCOR BDNF BEND3 BHLHE40 BIRC5 BLCAP BLOC1S5 BLVRA BLZF1 BMPR1A BOLA2B BRCA2 BTG1 BTG2 BUB1B C19orf33 C19orf53 C1orf116 C1orf21 C5orf24 CA2 CA9 CABLES2 CACHD1 CALM3 CARNMT1 CASP4 CBR4 CBX6 CCDC85B CCL3 CCL3L3 CCN1 CCN2 CCN3 CCNF CD274 CDC42EP1 CDC42EP2 CDC50A CDCA2 CDCA7 CDH5 CDK6 CDKL5 CDKN1A CDS2 CEACAM5 CEACAM6 CEMIP2 CENPA CENPE CENPF CEP170 CEP97 CERK CES2 CETN3 CFAP20 CFL2 CHAC1 CHAMP1 CHD2 CHLSN CHMP7 CHST14 CHST15 CITED4 CKAP2 CKAP2L CKAP4 CLCA2 CLDN1 CLDN4 CLK3 CLMP CLN8 CMPK2 CNKSR1 COL4A4 COL5A2 COPS3 COPS8 COX11 COX5B COX6B1 COXFA4 CPNE3 CREB3L2 CRIP2 CSGALNACT1 CSK CSNK1G1 CSTB CTDSPL CTDSPL2 CUEDC1 CUL4B CUTA CXCL1 CXCL10 CXCL11 CXCL8 CXorf49 CXorf49B CYP1A1 CYP27B1 CYTH1 DAPP1 DBF4 DCK DCP2 DDA1 DDAH1 DDIT4 DEDD2 DENND2C DEPDC1 DHX33 DHX58 DLGAP5 DMD DSC2 DSG3 DTL DTNA DTX2 DUSP3 DUSP6 DUT DZIP1L E2F7 ECM1 EDN1 EHBP1 EHD1 EHD4 ELAVL2 ELF3 ELF4 ELOA EMP3 ENDOD1 ENO2 ENTPD1 ENTPD6 EPHA2 EPHB3 EPSTI1 ERBB3 EREG ERLIN1 ERO1A ERP29 ESCO1 ETV4 EVC EXOSC3 FAABTP FAM111B FAM43A FBLIM1 FBXO45 FBXO5 FFAR2 FGD6 FGF5 FGFR2 FHIP1A FMNL1 FNDC3A FOS FOSL1 FOXD1 FOXF1 FOXN3 FRMD4B FRMD8 FUT3 GANAB GATA2 GBA1 GBP4 GCNT1 GDF15 GEMIN5 GFPT2 GIPC1 GJB3 GJB5 GK5 GLIS2 GNAQ GNB4 GNE GNPTAB GOLIM4 GOPC GPR75 GPR87 GPRC5C GPS2 GPT2 GRB7 GRHL3 GSKIP GTF2A1 GTF2F2 GTF2H3 GTF2IRD2B GTPBP4 GXYLT1 GYPE H2AC19 HAP1 HAUS6 HBA1 HBA2 HBEGF HCAR2 HCAR3 HEG1 HERC5 HIC1 HINT3 HIVEP2 HMOX1 HOMER1 HOXC10 HR HS2ST1 IER2 IER3IP1 IFFO2 IFI27 IFI44 IFITM3 IGFBP3 IGFBP5 IGFBP6 IGFBPL1 IKZF2 IL13RA2 IL1RN IL20RA IL23A IL24 IL33R IL36G IL36RN IL6R INAVA INSIG1 IPO11 IQCJ-SCHIP1 IRF2BPL IRGQ ISCU ISG20 ITPKC JAG1 JUNB KCNJ14 KCNJ15 KCNS3 KCTD9 KDM6B KHDC4 KHNYN KIAA0232 KIF15 KIF20A KIF20B KIF3B KITLG KLF3 KLHDC7B KLHL15 KMT5C KNL1 KPNA3 KPNA7 KRT81 LDLR LIF LIPH LMBR1L LMNB1 LONRF1 LRRC58 LRRC8A LSM1 LTB4R LYPD3 MACIR MAD2L1 MAFF MAFG MAFK MAGED2 MAGT1 MAP2K3 MAP3K21 MARCKSL1 MARVELD2 MAST4 MAT2B MAU2 MAX MBLAC2 MBNL1 MBNL2 MBOAT1 MCRS1 MCUR1 ME1 METTL15 METTL2A MFNG MFSD2B MFSD8 MIDN MINK1 MINPP1 MKNK2 MLEC MLLT6 MLX MMP13 MNAT1 MPHOSPH8 MPZL2 MRPL19 MRPL23 MRRF MSX1 MTCL1 MTLN MTMR9 MTR MXD1 MYB MYLK MZT1 NAF1 NAGK NAV3 NBEAL1 NBN NCAPD2 NCEH1 NCS1 NDC1 NDUFA11 NDUFA3 NDUFS2 NECAP1 NECTIN2 NECTIN4 NEDD8 NEIL3 NEK2 NEXN NFATC2 NFATC3 NFIB NFXL1 NMD3 NME4 NOCT NOP10 NPM3 NPR3 NR1D1 NR1H2 NR2F2 NR2F6 NR3C1 NRAS NRBP1 NRG1 NRIP1 NT5DC3 NTN1 NUAK2 NUDT15 OBI1 ORAI1 OST4 OTUD1 P4HA2 PAFAH1B2 PAPPA PARD6B PARP1 PCNA PDCD1LG2 PDCD7 PDE4B PDIA5 PEDS1 PEDS1-UBE2V1 PEG10 PERM1 PERP PEX14 PEX3 PGAP6 PGCKA1 PHC2 PHLDA3 PHPT1 PI3 PI4K2B PICK1 PIM1 PLAC8 PLAU PLAUR PLCG2 PLEKHA7 PLEKHB2 PLEKHG3 PLEKHG5 PLEKHN1 PLIN3 PLRG1 PLXNA2 PM20D2 PMEPA1 PNPT1 PODXL POLR1G POLR2D POLR2E POLR2L PPAN-P2RY11 PPARD PPARG PPIF PPIP5K2 PPP1R12A PPP1R12B PPP1R15A PPP1R18 PPP1R8 PPP2R3A PPP2R3C PPP2R5B PPT2 PRDM1 PRELID2 PRIM1 PRMT2IP PROSER1 PRSS22 PRSS8 PTAFR PTGR3 PTGS2 PTHLH PTMA PTP4A1 PWWP2A RAB11FIP1 RAB2A RAB3GAP1 RAB5B RAB8B RAD21 RAD50 RAET1G RAI14 RALBP1 RAP2A RAP2B RAP2C RAPGEF2 RASA2 RASSF10 RASSF8 RBBP5 RBPJ RELA RELN RERE RFFL RGS19 RGS2 RGS4 RHOD RHOQ RHPN2 RIF1 RIGI RIMKLB RIPK4 RNASE4 RNASE7 RNASEH2C RND1 RNF138 RNF19B ROCK1 ROCK2 RPGRIP1L RPL28 RPL36 RPL41 RPRD1B RPS15 RPS17 RPS27 RPSA2 RRAS2 RRP15 RSAD2 RTKN2 S100A10 S100A11 S100A8 S100A9 SACK1G SACK1H SALL4 SASS6 SBSN SCAMP1 SCAND1 SCGB1A1 SCHIP1 SCML1 SCML2 SECISBP2 SEL1L SELENON SELPLG SEMA4B SEMA7A SENP2 SERINC5 SERP1 SERPINB5 SERPINE2 SERTAD4 SESN2 SFN SFXN1 SGO2 SH2D5 SH3BGRL2 SH3BGRL3 SH3D19 SHTN1 SIX1 SLBP SLC16A9 SLC1A5 SLC25A33 SLC25A44 SLC26A9 SLC2A13 SLC45A4 SLC46A1 SLC48A1 SLC5A3 SLC6A2 SLC7A11 SLC7A2 SLC9A2 SLFN11 SLFN5 SLIRP SMARCE1 SNAI1 SNAPC1 SOCS1 SP4 SP6 SPAST SPATA13 SPOCD1 SPOCK1 SPRR2A SPRR2D SPSB1 SQLE SRA1 SRD5A1 SRGAP2B SRGAP2C SSUH2 SSX2IP ST6GALNAC6 STAMBP STC1 STK17A STRADB STX1A STX3 SUCLA2 SUDS3 SULT2B1 SUMF2 SYT14 TACSTD2 TBC1D22A TBC1D30 TBC1D3L TBC1D4 TBC1D5 TBC1D9 TENT4A TENT4B TENT5A TEX2 TFAP4 TGFB2 TGFBR1 TGFBR3 THBS1 TICAM1 TIMM23B TIMP1 TIMP2 TIPRL TJAP1 TJP2 TLCD4 TLR4 TM4SF1 TM4SF19 TMCC3 TMED8 TMEM131L TMEM231 TMEM265 TMEM38B TMEM40 TMEM52B TMEM65 TMSB10 TMUB1 TMX3 TNFRSF10B TNFRSF12A TNIP2 TOP2A TP53INP2 TP63 TPM4 TRAF1 TRAF3IP2 TRAPPC14 TREX1 TRIM22 TRIM59 TRPV1 TRPV3 TSPAN7 TSPYL1 TTC33 TTLL12 TTPAL TVP23B TXLNG TXNDC11 UBASH3B UBE2D1 UBE2T UCK2 UGCG UGGT1 UNG UPP1 UQCR10 UQCR11 URB2 USP37 USP43 UTP23 VAMP7 VGLL4 VKORC1L1 VPS37B VPS72 WARS1 WBP11 WDHD1 WDR35 WDR83OS WNK4 XAF1 XPC XPR1 YEATS4 YOD1 YPEL3 ZBTB34 ZBTB41 ZBTB43 ZBTB7B ZC3H12C ZCCHC3 ZDHHC11 ZDHHC16 ZDHHC18 ZFAND1 ZFP36 ZFP90 ZFYVE1 ZNF227 ZNF263 ZNF318 ZNF33B ZNF343 ZNF354A ZNF367 ZNF37A ZNF385A ZNF395 ZNF45 ZNF510 ZNF525 ZNF559 ZNF580 ZNF710 ZNF714 ZNF721 ZNF750 ZNF761 ZNF84 ZNFX1 ZNRF3 ZSWIM4 ZZZ3
